Gene lists read by software from the paper's tables and supplementary files (Rummagene). Names were converted to human gene symbols, whatever the organism studied; row order is not kept.

Genes (6): ALDH1A1, ELAVL1, GAPDH, RUNX1, SAT2, SLC7A11
Column: fimmu-16-1720843.nxml-Table_1-Gene

Paper: PMC12819189
